Gene lists read by software from the paper's tables and supplementary files (Rummagene). Names were converted to human gene symbols, whatever the organism studied; row order is not kept.

Genes (8): SRC, GAPDH, GSK3B, EGFR, MAPK3, CASP3, IL6, HSP90AA1
Column: life-15-00437.nxml-Table_1-Targets

Genes (208): ADK, SLC5A1, HK2, DHODH, SLC5A4, HSP90AA1, PTPN7, HSD17B10, GLS, ADORA2A, CDK7, SLC6A4, P2RX4, STING1, CAPN1, ITGAL, MMP3, CCNB1, GRM4, CSNK2A1, HRAS, LGALS3, FDFT1, VEGFA, GBA2, P2RY12, KDM1A, C5AR1, CARM1, PDE11A, MAPK3, HDAC7, MAPK1, DNMT1, FABP4, BRAF, SLC6A5, CCNT1, FGF2, CAMKK2, GRIA2, CDK2, PDGFRB, PRKDC, TFPI, GLRA1, LTA4H, GAK, PRMT1, SLC6A2, HPGD, UBA7, CXCR3, HSP90AB1, SYK, KLK1, MGAM, NRAS, MIF, MET, PSMB1, CHEK1, MAPK10, SAE1, HSPA8, BLM, GSTM1, CNR2, TDP1, SLC5A2, AOC3, PRSS1, KCNA5, NGFR, CFTR, CDK1, CACNA1H, NFE2L2, S1PR4, CA14, ADORA2B, PFKFB3, GYS1, GUSB, AHCY, ATG4B, DYRK1A, S1PR3, TK2, ITK, IL2, PSMB2, ACVRL1, CYSLTR2, TRIM24, SLC2A1, ALPL, F3, ITGB1, ADORA1, MAPK15, SLC5A11, SRC, NAE1, DPP7, PLAU, GRB2, LDHA, CXCR2, HRH3, TOP2A, CHUK, ACHE, RORB, GRIN1, GAPDH, GPBAR1, IRAK4, GPR17, FFAR4, APEX1, MAPK8, KDM4C, FAAH, MAP2K1, CNR1, AURKB, HSPA5, NR1I2, OGA, GBA1, NOS2, MAPK14, CDC7, ADAM10, HDAC5, HPRT1, MME, PLAT, ABCC1, VCAM1, LGALS1, SELE, EPHA5, GLB1, GSTP1, TMPRSS6, MAPK11, SCD, SCN4A, TACR2, GABRA5, KLKB1, KLF5, GGPS1, PTGER1, ERAP1, CDK9, CSNK1A1, PRMT7, NTRK1, GSK3B, PYGL, CASP3, FGFR1, NR3C2, ADORA3, PTGS1, FUCA1, SLC28A2, SLC1A3, SLC29A1, LCK, FGF1, PIK3CB, DPP9, PRCP, PYGM, GABRA1, NOX1, JAK2, CCNE1, THRA, ICAM1, ITGB2, TYRO3, ABL1, HK1, PDE5A, KDM4A, SI, F13A1, CTSD, GAA, NT5E, EGFR, NTRK3, IL6, MMP1, PIK3CG, CTSL, TYR, PTPN1, NFKB1, GPR35, CACNA1B, GRIK1, CCNH
Column: life-15-00437.nxml-Table_2-Common_Name

Paper: PMC11943942
